Source: Rummagene, which extracts columns of genes from supplementary tables. Genes are given as human symbols even where the study used another organism, and not in the table's order.

Genes (7): AGT GDI1 PKHD1 FRAS1 HNF1B ACE SLC25A20
Column: IANN_55_2215539.nxml--Gene
Caption: involved in the renin-angiotensin-aldosterone system (RAAS), which are the known genetic causes of ARRTD (**Table 2**)  P/LP variants and VOUS in foetuses with oligohydramnios by WESAGTACESLC25A20PKHD1FRAS1HNF1BGDI1

Paper: PMC10228326
